Source: Rummagene, which extracts columns of genes from supplementary tables. Genes are given as human symbols even where the study used another organism, and not in the table's order.

Genes (473): AACS, AADAT, ABCB11, ABCC8, ABCD1, ABCD2, ABHD5, ACACA, ACACB, ACAD8, ACADL, ACADM, ACADS, ACADVL, ACAT1, ACE, ACMSD, ACOD1, ACSF3, ACSS3, ADAM15, ADCK2, ADCY1, ADCY2, ADCY3, ADCY5, ADCY6, ADCY8, ADH1A, ADH1B, ADH1C, ADH4, ADH5, ADH6, ADH7, ADIPOQ, ADM, AFMID, AFP, AHR, AIFM1, AIFM2, AKAP8, AKR1A1, AKR1B1, AKR1B10, AKR1B15, AKR1C1, AKR1C2, AKR1C3, AKR1C4, AKR1D1, AKR1E2, AKR7A2, AKR7A3, AKR7L, AKT1, AKT2, ALDH16A1, ALDH18A1, ALDH1A1, ALDH1A2, ALDH1A3, ALDH1B1, ALDH1L1, ALDH1L2, ALDH2, ALDH3A1, ALDH3A2, ALDH3B1, ALDH3B2, ALDH4A1, ALDH5A1, ALDH6A1, ALDH7A1, ALDH8A1, ALDH9A1, AOX1, APOA4, APOA5, APOC1, APOC2, APOC3, APPL1, APPL2, AQP1, AR, ASS1, ATCAY, ATP2B4, ATP5F1A, ATP5F1D, AVP, AVPR1A, AXIN2, BCKDHA, BCKDHB, BCKDK, BDH1, BDH2, BGLAP, BHMT, BLK, BMP2, BMP5, BMP6, BRCA1, BTD, CA5A, CACNA1H, CASP9, CAV1, CBR1, CBR3, CBR4, CD74, CDK4, CEACAM1, CEL, CES1, CFLAR, CFTR, CIDEC, CLCN2, CLCNKB, CLN3, CNR1, COQ2, COQ3, COQ4, COQ5, COQ6, COQ7, COQ8A, COQ8B, COQ9, COX14, COX16, COX6B1, CPT1A, CPT2, CREB1, CRH, CRYZL1, CYC1, CYP11A1, CYP11B1, CYP11B2, CYP17A1, CYP19A1, CYP1B1, CYP27A1, CYP2B6, CYP46A1, CYP4F11, CYP4F12, CYP4F2, CYP7A1, DAB2, DBT, DCAF5, DDIT4, DEFB104A, DEFB104B, DGKQ, DHRS3, DHRS4, DHRS7, DHRS9, DHTKD1, DKK3, DKKL1, DLAT, DLD, DOLK, EDNRB, EFNA5, EGFR, EGR1, EIF2AK3, EIF4E, EIF6, ELK1, ELOVL5, ERFE, ERLIN1, ERLIN2, ETFBKMT, FABP1, FABP3, FABP5, FAR1, FAR2, FBP1, FBXO32, FDX1, FDX2, FECH, FGF19, FGFR4, FMO1, FMO2, FMO4, FMO5, FOS, FOXO3, FSHB, GAPDH, GAPDHS, GAS6, GATD1, GCDH, GCK, GDF15, GGCX, GHSR, GIP, GJB2, GK, GLO1, GNAI1, GNB1, GNG2, GOLPH3, GOT2, GPD1, GPD2, GPRC6A, GYS2, H6PD, HADH, HADHA, HADHB, HAGH, HAO1, HMGCL, HMGCLL1, HMGCS2, HNF1A, HNF4A, HSD11B2, HSD17B1, HSD17B10, HSD17B12, HSD17B3, HSD17B6, IDO1, IDO2, IGF1R, IL1B, IL6, INS, INSIG1, INSIG2, INSR, IRS1, IRS2, ITPR3, IVD, JAK2, KARS1, KAT2B, KCNAB1, KCNAB2, KCNAB3, KCNJ11, KDSR, KGD4, KLF11, KLF2, KLF4, KLF9, KLHL25, KMO, KYAT1, KYAT3, KYNU, LARP1, LETM1, LHB, LONP2, LPGAT1, LRPPRC, LYRM4, MALRD1, MAP4K1, MC2R, MCCC1, MCCC2, MCEE, METTL21C, MFSD2A, MID1IP1, MIOX, MLXIPL, MLYCD, MMAA, MMAB, MMACHC, MMUT, MRAP, MRPL3, MRPL39, MSN, MSTN, MTLN, NCF1, NCOA4, NCOR1, NCOR2, NDUFA9, NEUROD1, NMT1, NNT, NPAS4, NQO1, NQO2, NR1D1, NR1H2, NR1H3, NR1H4, NR3C1, OGDH, OGDHL, OXCT1, OXCT2, P2RY4, P2RY6, PANK2, PARK7, PAX4, PAX6, PCK1, PCK2, PDHA1, PDHA2, PDHB, PDHX, PDK1, PDK2, PDK3, PDK4, PDSS1, PDSS2, PDX1, PHKA2, PHKB, PHKG2, PIBF1, PLA2G3, PLAGL1, PLIN5, PNKD, POLG, POLG2, POLR3K, POSTN, PPARA, PPARD, PPARG, PPARGC1A, PPP1R15B, PPTC7, PRKAA1, PRKAA2, PRKAG2, PRKCE, PRKD1, PRKG1, PRMT3, PROX1, PTGDR, PTGER2, PTGER4, PTGFR, PTGS2, PTPN22, PYGL, RDH10, RDH11, RDH12, RDH13, RDH14, RDH8, REST, RGN, ROCK2, RPS6KB1, RRM2B, RTN4IP1, RWDD1, SCAP, SCNN1A, SCNN1B, SCNN1D, SCNN1G, SDHD, SERPINF1, SFRP1, SGK1, SHOX, SIRT1, SIRT2, SIRT4, SIRT5, SIRT6, SLC12A3, SLC16A1, SLC22A13, SLC22A5, SLC25A13, SLC25A20, SLC25A4, SLC27A5, SLC2A2, SLC37A4, SLC39A9, SLC45A3, SLC5A2, SLC5A5, SLC7A11, SLC7A7, SMYD3, SNCA, SOX10, SOX9, SP1, SPHK2, SPP1, SPR, SRC, SRD5A1, SRD5A2, SRD5A3, SREBF1, STAR, STARD3, STARD4, STAT3, STAT5B, SUGCT, SULT1C4, TANGO2, TBX2, TDO2, TFAP4, TGFB1, TNC, TNFSF4, TPI1, TRERF1, TREX1, TRIB3, TRMT10A, TWIST1, TWNK, TXNRD2, TYRP1, TYSND1, UBIAD1, UBR4, UCP1, UCP2, UGT1A8, UGT3A2, USP8, VKORC1, VKORC1L1, VPS54, WDTC1, WNT4, XRN1, ZFP57
Column: Table1.xlsx-supplementary_table_1-gene

Paper: PMC13781737
